Paper: PMC3017752
Source: Rummagene, which extracts columns of genes from supplementary tables. Genes are given as human symbols even where the study used another organism, and not in the table's order.

Column: v1.xml-Table_1-Gene
Genes (16): TNNT3, TNNT2, PRKAG2, MYL2, ACTC1, MYH7, TPM1, TTN, LAMP2, MYOZ2, MYL3, TCAP, MYBPC3, VCL, GLA, CSRP3
